Paper: PMC4667791
Gene lists read by software from the paper's tables and supplementary files (Rummagene). Names were converted to human gene symbols, whatever the organism studied; row order is not kept.

Column: v1.xml-Table_1-Enzyme
Genes (11): CYP4F2 CYP4X1 CYP4F12 CYP4Z1 CYP4A11 CYP4F8 CYP4B1 CYP4F22 CYP4F11 CYP4A22 CYP4V2
